Paper: PMC7752445
Source: Rummagene, which extracts columns of genes from supplementary tables. Genes are given as human symbols even where the study used another organism, and not in the table's order.

Column: CCR3-8-3168.nxml--Gene
Genes (15): AXIN1, CREBBP, DIS3, FANCA, FH, GNAS, KRAS, MED12, PIK3C2B, PRDM1, RAD51C, RB1, SMAD4, SMARCA4, TSC1
